Paper: PMC8770514
Gene lists read by software from the paper's tables and supplementary files (Rummagene). Names were converted to human gene symbols, whatever the organism studied; row order is not kept.

Column: 41598_2022_Article_4987.nxml--Gene
Caption: Consistent with the relative resistance to JPH203 treatment, the transcriptome of MDA-MB-23**1**  Differentially expressed genes in MDA-MB-231 cells by JPH203 treatmentMDA-MB-231ASNSPSAT1CYP1B1CTHNNMTKIAA1199
Genes (6): ASNS CEMIP CTH CYP1B1 NNMT PSAT1
